Paper: PMC12548165
Gene lists read by software from the paper's tables and supplementary files (Rummagene). Names were converted to human gene symbols, whatever the organism studied; row order is not kept.

Column: 12967_2025_7015_MOESM1_ESM.xlsx-Table_S2-Table_S2_Boruta_feature_importance_results_for_classification_between_Control_and_RA_groups; 12967_2025_7015_MOESM1_ESM.xlsx-Table_S3-Table_S3_Random_forest_feature_importance_results_for_classification_between_Control_and_RA
Genes (9): SHTN1, SLC7A7, GPR65, TMEM176B, FCGR3B, PTTG1, C1QA, STAT1, CD74
